Paper: PMC6391076
Gene lists read by software from the paper's tables and supplementary files (Rummagene). Names were converted to human gene symbols, whatever the organism studied; row order is not kept.

Column: v1.xml-Table_1-Genesymbol
Genes (10): CA2 CA6 CFTR SLC26A1 SLC26A3 SLC26A4 SLC26A6 SLC26A7 SLC4A2 SLC4A4
